Paper: PMC4521956
Source: Rummagene, which extracts columns of genes from supplementary tables. Genes are given as human symbols even where the study used another organism, and not in the table's order.

Column: pone.0134406.s001.docx-0-S1_Table_Summary_of_genes_showing_differential_expression_at_the_FDR_level_of_0_1_with_recent_cigarette_smoking
Caption: Forty-six genes were differentially expressed between current smokers and non-smokers (**S1 Table**)  Summary of genes showing differential expression at the FDR level of 0.1 with recent cigarette smoking.(DOCX)  Click here for additional data file
Genes (43): FBN3, TECTB, SLC6A11, SLC5A12, TAC1, GSG1L, YY2, WDR87, CRYGN, NKX6-1, VSIG1, TRPM1, ERVMER34-1, RBM20, TMIE, PEX5L, LAMB4, PRSS35, LTA, NLRP4, FGA, DLX1, SIX3, CFAP61, S100A7A, CACNG8, C11orf16, TRPV5, PKP1, ADCY8, HELZ, CHRNA1, CDH15, LYPD4, CHRNA2, HFM1, UPB1, DUT, LHCGR, CD207, LYZ, GOLGA6L2, SAG
